Gene lists read by software from the paper's tables and supplementary files (Rummagene). Names were converted to human gene symbols, whatever the organism studied; row order is not kept.

Genes (5): MSH5, CLIC1, C6orf47, BAG6, GPANK1
Column: Table2.XLSX-Sheet1-Group
Caption: Click here for additional data file

Paper: PMC8990815
